Paper: PMC4636381
Gene lists read by software from the paper's tables and supplementary files (Rummagene). Names were converted to human gene symbols, whatever the organism studied; row order is not kept.

Column: pone.0141098.s002.xls-Tabelle1-Healthy_Control_No
Caption: [18F]FP BPnd ROI original data of the control group. 18F-Fallypride binding potential scores for bilateral regions of interest for all controls. The regions of interest are denoted as described in Fig 1.(XLS)  Click here for additional data file
Genes (11): BBS9, C12orf57, C2, C3, C4A, C5, C6, C7, C9, PLAC8, SUPT20H
